Paper: PMC3797416
Source: Rummagene, which extracts columns of genes from supplementary tables. Genes are given as human symbols even where the study used another organism, and not in the table's order.

Column: v1.xml-Table_2-Gene
Genes (9): PCLAF, RASSF1, DAB2IP, SFRP2, WIF1, SIM1, CD44, APC, EGR4
